Paper: PMC11550243
Gene lists read by software from the paper's tables and supplementary files (Rummagene). Names were converted to human gene symbols, whatever the organism studied; row order is not kept.

Column: 10495_2024_2014_MOESM1_ESM.docx-0-Gene
Genes (5): MDM2 BBC3 BAX CDKN1A TBP
